Source: Rummagene, which extracts columns of genes from supplementary tables. Genes are given as human symbols even where the study used another organism, and not in the table's order.

Genes (5): GLOD4 PSMA2 PSMA3 PSMA4 PSMB1
Column: Table_3.XLSX-HC-Unnamed_2
Caption: deletion, or substitution. Results were exported as csv files for further analysis or representation (**Supplementary Table 3**)  Click here for additional data file

Paper: PMC8599277
